Paper: PMC12284487
Source: Rummagene, which extracts columns of genes from supplementary tables. Genes are given as human symbols even where the study used another organism, and not in the table's order.

Column: mmc1.docx-4-Antibody
Genes (7): BDNF, CD86, MRC1, NOS1, NOS3, PECAM1, VEGFA
